Paper: PMC9844147
Gene lists read by software from the paper's tables and supplementary files (Rummagene). Names were converted to human gene symbols, whatever the organism studied; row order is not kept.

Column: NIHMS1781710-supplement-Supplementary_Tables.xlsx-Sup_Table4-Supplementary_Table_4_Driver_genes_used_for_analysis
Caption: 0.68 ± 0.12 and small insertions and deletions (INDELs) of 0.40± 0.07, respectively (Methods, **Supplementary Table 2**)
Genes (567): PTPRB, DUSP16, PRR14, AFF1, EHD2, IKZF3, CBFB, EPHA7, KIF5B, PPP3CA, AJUBA, SOX17, ACVR2A, PMS2, MEN1, RABEP1, BCORL1, MET, CDK12, PDPR, STAT6, NSD2, DDX6, ZNF148, SMAD2, MSN, IL7R, PTPRK, PTPN14, SOHLH2, ERBB2, CHD4, BCL2L12, GRIN2A, SPOP, FGFR4, LOX, FOXD4L1, ATM, ZFP36L1, PSIP1, PABPC1, NCOR2, MDM2, STAG2, TFAP4, KLF5, ACSL3, U2AF1, MB21D2, PHF6, DHX9, KDM5A, SH2B3, TRRAP, DNMT3A, SMC1A, KLF4, CPEB3, EIF1AX, SOS1, CBL, BTK, NCOA2, ERG, ENPEP, LATS1, RNF6, RALGDS, HERC2, EWSR1, EGR2, FAT2, NF2, POU2F2, SOX21, ING1, TBX3, ZNF208, SMARCB1, ZNF721, FOXO1, ZBTB7B, FLT4, LIFR, ARID1A, IKBKB, PTPRC, ERCC2, NONO, H4C9, AMER1, SETD2, MCM3AP, NEFH, PIM1, RET, FBN2, USP9X, PRDM1, MECOM, EML4, KIFC1, CR1, EPS15, KEAP1, MAX, SRGAP3, MARK2, HOXD13, AXIN1, DDB2, CDC73, AKT1, GLI1, LATS2, CRTC1, LPP, ZBTB20, PRKCD, RPL22, FAT1, KDM6A, FLCN, RBM38, TET1, FLT3, MAP2K4, NOTCH2, FGFR1, RBM39, NPEPPS, PRKD2, PCMTD1, MLLT3, SUZ12, SETD1B, SETBP1, MGA, BCOR, CLTCL1, BCL11A, STAT5B, EZH2, SF3B1, RGS7, RHPN2, APC, RAF1, SFMBT2, EPAS1, PCDH17, CD79B, SET, UBE2D2, CUL3, CHEK2, ZNF165, ELN, WT1, GNA13, DCSTAMP, TNFRSF14, ERBB3, FBXW7, CDK4, ESR1, ZBTB16, FANCD2, ERBB4, KMT2B, RPS3A, MAPK1, RGL3, BRCA2, ETV5, GATA1, BCL9, CYLD, MTCP1, ZNF429, COL1A1, SMARCA4, CIITA, ELF4, NPM1, FAM186A, CD58, PTCH1, CTCF, FOXO3, MAP2K1, BRAF, SLC45A3, ASXL2, TEC, FOXA1, LY75-CD302, RANBP2, SMAD3, KMT2A, MYC, AKT3, RRAS2, NIN, ID3, FAT3, MALT1, RECQL4, BCL6, CBFA2T3, DOT1L, LTB, SIN3A, GNAI2, AFF3, NTRK3, HSP90AA1, PTEN, WAS, ATR, MYD88, FANCC, XPO1, FAT4, PML, PRDM2, PDE4DIP, MYCN, EPHA3, STAT3, TOP2A, LRP1B, B2M, SATB1, MAP3K1, HSPG2, CHD2, DNAJB1, U2AF2, ZNF521, CCND2, PRF1, NCOR1, FHIT, TCIRG1, CRNKL1, PPP2R1A, AR, MAML2, BCL11B, CARD11, CDH11, CREBBP, CYSLTR2, RAD21, NPRL2, MDM4, ZXDB, KDM5C, ZNF626, MLLT1, PAK2, NIPBL, USP6, SRSF2, BIRC6, ELL, PRRX1, SALL4, IDH2, SMARCA1, MYO5A, ACKR3, FOXL2, IDH1, NFKBIE, PEG3, PDGFRA, WNK2, TSC2, NFKB2, ETV6, STRN, SPEN, PLAG1, SMARCD1, RNF213, TLL1, STIL, H3-3A, HOXA11, GNA11, KAT6B, IRAK1, TSC1, CDKN2A, IRF1, RASA1, HGF, VHL, FBLN1, P2RY8, GNAQ, ZEB1, BAP1, KAT6A, QKI, PBRM1, TAF15, GMPS, RXRA, CIC, PPP6C, WDR45, SIX1, UBE2A, ALK, PPM1D, MEF2B, AXIN2, IKZF1, FGD5, BRD4, PDCD1LG2, TBL1XR1, NKX2-1, ZNF780A, NKTR, KMT2D, TRIM33, CDKN1B, POLD1, HRAS, ZNF814, IRS4, ASXL1, SP140, NFE2L2, ARHGAP5, SETDB1, RGPD3, KIT, CDH10, ABL1, RNF43, ARHGEF12, SGK1, LZTR1, CCDC6, CCND3, ARAF, DAZAP1, BTG1, LDB1, NCOA1, MED12, NBEA, PREX2, NFKBIA, BRD7, ABCB1, RRAGC, DTX1, FGFR3, ZFHX3, NXF1, HSP90AB1, DCC, NUMA1, GATA2, FOXP1, FAM135B, MSI2, CNOT9, GNAS, PTPN6, POT1, ACVR1, ZNRF3, CLTC, CDH1, TET2, CDKN2C, H3C2, RPS6KA3, DAXX, KDR, LRIG3, MAF, ABI1, RAP1GDS1, BMPR1A, NRAS, ZNF93, TP53, TRIM49C, FOXA2, SIRPA, FANCA, PCBP1, UBR5, RBFOX1, JAK3, RSPH10B2, RPL10, RELA, CASP8, CDKN1A, ETV4, CNOT3, PARP4, TP63, NRK, ESRRA, PPT2, SMO, TGFBR2, LPAR4, HIP1, POLE, NSD1, CYP2C8, KEL, STK11, ATF7IP, ARID1B, EFTUD2, HNRNPA2B1, KMT2C, PLCG1, NRG1, SOX9, ABL2, FGFR2, ELF3, PRKCB, INO80, NRP1, RARA, DROSHA, NF1, SMAD4, EBF1, HTRA2, CUX1, FN1, MYH9, CARS1, CSF3R, CEBPA, FANCF, TNFAIP3, RHOA, NT5C3A, TRIP11, SDC4, ATRX, RIPK1, FH, ARHGEF10L, BRCA1, FUBP1, IFNAR1, ALB, KLHL36, USP8, NFATC2, TNC, BCL9L, CTNNB1, WNK4, RBM15, TCF7L2, FAM174B, RBFOX2, RASA2, POLQ, CASZ1, MAP2, HNF1A, PLCB4, HOXC13, PIK3CB, NTRK1, ZCRB1, GATA3, CCND1, DDX3X, BMPR2, PTMA, BCR, PRKAR1A, PTPRD, IRF4, IL6ST, WRN, EP300, FAS, EGFR, PTPRT, GTF2I, SOCS1, BCLAF1, KLHL6, KRAS, TOP1, ZFX, JAK1, NUP214, PTPN11, NOTCH1, PDGFRB, HLA-B, ADGRB1, RBM10, USP44, TENT5C, ERCC3, RAC1, CXCR4, CCR7, UGT2B17, ARID2, TRAF3, PIK3R1, CAMTA1, BIRC3, RB1, FBXO11, BCL10, EPHA2, TCF4, JAK2, ATG7, VAV1, XPC, SUSD2, CDX2, HLA-A, KDM3B, CLIP1, DICER1, DCAF12L2, RUNX1, TFG, ARHGAP35, EIF3E, BCL7A, ZNF680, MAP2K7, CACNA1D, ZRSR2, PIK3CA, RUNX1T1, MTOR, TGIF1, DGCR8, EXT2, DIS3, PTPN13, MYH11, TRIM24, BCL2, IFNGR1, ARHGEF10, CMTR2

Column: NIHMS1781710-supplement-Supplementary_Tables.xlsx-Sup_Table4-Unnamed_1
Caption: 0.68 ± 0.12 and small insertions and deletions (INDELs) of 0.40± 0.07, respectively (Methods, **Supplementary Table 2**)
Genes (562): HSP90AB1, RXRA, RPS3A, CIC, LPP, DCAF12L2, NTRK3, HOXD13, BCL9, MYH11, BCR, USP44, ERBB4, TBX3, NCOR1, EHD2, USP9X, MSN, ID3, CDK4, PTPN14, WT1, WAS, TFG, CDKN1A, CDC73, DCSTAMP, CRNKL1, GNAI2, BAP1, HIP1, SOHLH2, GRIN2A, PTMA, MED12, EGR2, CDK12, LDB1, MLLT3, EXT2, NCOA1, BRAF, MECOM, EGFR, CDH10, TGIF1, RABEP1, NIPBL, MTCP1, PBRM1, ARID1B, NIN, ZNF721, TCF7L2, ENPEP, BCL10, RPL10, IL6ST, TRIM33, TET2, GATA2, PCMTD1, FAM174B, DCC, KMT2C, UGT2B17, SMARCA4, EPHA7, CMTR2, CASZ1, RBM15, SPEN, FOXA2, STRN, FAT2, HRAS, MYC, NPM1, KLF5, PRKD2, TSC1, STAT3, PTPRT, EWSR1, HLA-B, ZFP36L1, PRKCB, VHL, AFF3, PRF1, KDM3B, BMPR1A, MTOR, PIM1, FAM135B, NUMA1, IKZF3, CNOT9, ZNF165, INO80, MAML2, PPP2R1A, MAP3K1, ERCC2, NRK, ABI1, RSPH10B2, NFKBIA, SP140, MALT1, LY75-CD302, CDH1, NFKB2, GNAS, FANCD2, ACVR2A, NUP214, PTPRC, HLA-A, ZNF208, RAC1, BMPR2, NTRK1, IRF1, RRAGC, RAP1GDS1, EPHA2, USP6, RGL3, PTPN6, CCR7, EPHA3, SUSD2, ABL1, STIL, FLT4, CDKN2A, KIF5B, AJUBA, SF3B1, SPOP, NONO, ZNF521, GATA3, CDKN1B, RAD21, TP63, LATS2, KLF4, TSC2, TRIP11, CCND3, ELF4, TOP2A, HERC2, RARA, CTCF, DICER1, MSI2, TCF4, AFF1, TBL1XR1, SEPTIN9, CCND1, PPM1D, FGFR2, SRGAP3, RBM39, IRAK1, H3-3A, RUNX1, PPT2, PTPN13, GATA1, FAT4, HSP90AA1, ZEB1, PCDH17, CTNNB1, FBN2, GLI1, RASA2, TGFBR2, WDR45, RNF43, ZNRF3, KDM6A, NEFH, EP300, MYO5A, U2AF1, ATM, DUSP16, COL1A1, BCL2L12, BCOR, CBFA2T3, SOX17, KAT6A, NBEA, POLE, EIF3E, NRAS, STK11, FBLN1, MAP2K4, GMPS, ACVR1, RUNX1T1, ARHGAP35, NFATC2, AMER1, DDX6, NXF1, ABCB1, IRF4, RALGDS, NRG1, ARID1A, BCL2, RB1, CBFB, FOXP1, MLLT1, ATRX, ZBTB20, CEBPA, GNA13, WNK4, TRIM24, RELA, CCDC6, KEAP1, FOXL2, ING1, ZFX, IKZF1, AXIN1, SIN3A, NCOA2, RPS6KA3, MAPK1, DTX1, RRAS2, ZNF148, FHIT, FUBP1, LZTR1, NOTCH1, FAM186A, KIT, SMARCD1, PHF6, ATR, DDX3X, IDH2, XPO1, ELF3, PRKAR1A, RHPN2, BCLAF1, EPS15, ARHGEF12, RANBP2, JAK3, TCIRG1, PDGFRB, MEN1, AKT3, SOX9, PRKCD, SMARCB1, SATB1, ZNF780A, CASP8, RAF1, FOXO3, IKBKB, CLTC, PMS2, CR1, ZRSR2, EBF1, U2AF2, NCOR2, GNA11, MAP2K7, SMAD3, RNF213, PTEN, LRP1B, ALK, CUL3, SFMBT2, MB21D2, KIFC1, TRAF3, CD58, ARHGAP5, TEC, RBFOX2, PDPR, BCL7A, PLCB4, IL7R, DAXX, BCL11B, STAT5B, ATF7IP, CSF3R, MET, KDR, DNAJB1, CRTC1, CHD2, BRCA2, NFKBIE, FOXO1, TET1, ELL, IRS4, BIRC3, FGFR1, BCL11A, RASA1, JAK2, AXIN2, PRDM1, ETV5, VAV1, CPEB3, MARK2, ZCRB1, PRDM2, PSIP1, CHD4, PTPRK, SIRPA, CIITA, SIX1, ARHGEF10, FH, POT1, BRD7, DDB2, RHOA, ACKR3, ABL2, FGD5, ASXL1, TNC, NF2, KDM5C, KLHL6, IFNGR1, SH2B3, USP8, CDX2, FOXD4L1, NSD2, SGK1, ARHGEF10L, RBFOX1, HGF, PPP3CA, KEL, P2RY8, PRR14, NT5C3A, PIK3CA, NPRL2, EIF1AX, FOXA1, ERCC3, RPL22, LOX, LTB, SDC4, ACSL3, EFTUD2, BTK, CLTCL1, ZNF429, PARP4, TNFRSF14, PML, TENT5C, PAK2, MCM3AP, KMT2D, KMT2A, TRIM49C, PTPRD, FBXW7, LPAR4, DGCR8, TLL1, FLCN, SMC1A, CARS1, PLCG1, ETV4, MYCN, PREX2, PDE4DIP, QKI, HOXA11, RBM38, IDH1, CLIP1, FANCA, FAT1, DAZAP1, BRD4, NKTR, SOS1, HSPG2, LRIG3, SMAD4, ZNF93, TP53, ZNF626, ZFHX3, MYH9, CHEK2, RGS7, B2M, CACNA1D, KRAS, CUX1, CDH11, UBE2D2, FLT3, FBXO11, SETDB1, ETV6, FN1, FANCC, DIS3, SOX21, NKX2-1, ATG7, CD79B, SET, RBM10, HNRNPA2B1, NSD1, FGFR3, DHX9, CYLD, STAG2, KLHL36, SMARCA1, JAK1, PIK3CB, MDM2, MAF, FAT3, MDM4, BCL9L, ESRRA, STAT6, CXCR4, CNOT3, CREBBP, EPAS1, RIPK1, DROSHA, HNF1A, GNAQ, PEG3, ZNF814, LIFR, ADGRB1, BIRC6, HOXC13, CYSLTR2, HTRA2, SOCS1, TFAP4, RGPD3, SMO, ESR1, TOP1, ASXL2, AKT1, POLQ, CBL, PCBP1, FGFR4, KAT6B, RECQL4, IFNAR1, ALB, SETD1B, FAS, MAX, PLAG1, FANCF, CARD11, XPC, BTG1, SALL4, ZNF680, NF1, ZXDB, PDCD1LG2, ERBB2, ERBB3, MYD88, BCL6, RNF6, SRSF2, LATS1, POLD1, SMAD2, CCND2, KDM5A, BCORL1, SUZ12, CDKN2C, MAP2, PTPN11, ERG, TRRAP, ARID2, EML4, ZBTB16, APC, WNK2, ARAF, NPEPPS, PDGFRA, NOTCH2, PIK3R1, ELN, EZH2, PRRX1, MAP2K1, NRP1, SLC45A3, WRN, UBE2A, RET, POU2F2, CYP2C8, DOT1L, MGA, NFE2L2, SETD2, CAMTA1, TNFAIP3, SETBP1, BRCA1, PTCH1, PABPC1, PTPRB, ZBTB7B, PPP6C, DNMT3A, AR, UBR5

Column: NIHMS1781710-supplement-Supplementary_Tables.xlsx-Sup_Table5-Unnamed_9
Caption: 0.68 ± 0.12 and small insertions and deletions (INDELs) of 0.40± 0.07, respectively (Methods, **Supplementary Table 2**)
Genes (79): TGFBR2, CRTC1, PBRM1, PDPR, GATA2, FAT2, NOTCH2, BCR, NFKB2, RRAGC, VHL, DNMT3A, MDM2, PRKCB, ASXL1, FHIT, KMT2B, PTCH1, IKBKB, AKT1, CREBBP, GRIN2A, APC, MECOM, FAM186A, PIK3CB, BMPR2, TCF4, LZTR1, CDK4, TRRAP, PLCB4, SEPTIN9, NIN, BIRC3, HSPG2, HOXA11, CDH1, ELF3, FGD5, ERBB4, MYD88, FGFR4, CACNA1D, LRP1B, EWSR1, JAK3, BIRC6, MEF2B, NRG1, KEAP1, SMAD3, PTPN11, ERG, MEN1, FAT3, BCL9L, FOXO3, CBL, SUZ12, FANCC, MAPK1, BRAF, RBFOX2, SALL4, FLCN, HERC2, FAM135B, ZNF680, MYCN, FAT1, MAX, PTPN14, FLT3, CNOT9, TCF7L2, CIITA, VAV1, MYH9

Column: NIHMS1781710-supplement-Supplementary_Tables.xlsx-Sup_Table7-Unnamed_1
Caption: 0.68 ± 0.12 and small insertions and deletions (INDELs) of 0.40± 0.07, respectively (Methods, **Supplementary Table 2**)
Genes (6): PPP2R1B, PTPRJ, AKR1C2, PALB2, EHBP1, DDX41
